Gene lists read by software from the paper's tables and supplementary files (Rummagene). Names were converted to human gene symbols, whatever the organism studied; row order is not kept.

Genes (193): CBR1, GBP1, KRT18, FERMT2, GSTA1, UGGT1, SELENOI, ALDH3A2, HPCA, F9, COL6A3, TRIM25, ABCC2, PSMA1, ERAP2, GPD1, TOMM6, AS3MT, UGP2, TUBB, DNAJA2, KTN1, HMGB2, NDUFA1, PLA2G12B, ATIC, USP5, CYB5A, GART, MDH2, PPDPF, PRDX1, EIF3J, GDA, MTARC1, RRP12, AQP10, CTSB, DHRS13, GPHN, ERLIN1, FSCB, MGST3, RAB11A, GANAB, COX6A1, TBCB, ANPEP, ELOVL4, ANXA3, HYKK, GSTA2, MYH11, TKTL2, UTRN, GPX1, NCEH1, AFMID, PSMB4, A1CF, GSTP1, SF3B4, DDX59, PIR, SNRNP40, SNRPC, HSP90AB1, DDX6, FKBP1A, PIN1, PGAM1, AGXT, ARPC1B, AGL, GDI2, ALDH2, HNRNPAB, C2, PHKG2, ACADVL, CYP2C8, ECM1, APOH, EIF3L, PAH, ECI2, TXN, SNRPD1, APOB, DNM1L, SHMT2, SKIC3, XPO1, GYS2, XRCC5, CDV3, SEPTIN7, TPM3, DKC1, ANXA1, UGT1A1, BLMH, RAB11B, SBDS, PGM1, IQGAP1, CLIC1, ERAP1, TPI1, CDA, UQCRB, TXNRD1, MTDH, ELOVL6, GBP5, COL6A2, TFRC, RPL35A, GCLC, TUBA1B, PTTG1IP, TCIRG1, ATP1A1, HNRNPA0, MACROH2A2, SULT2A1, ENO1, SUMO2, CYP4B1, UBA1, MAP3K7, QDPR, MYO6, RENBP, ADH1A, GDI1, FABP1, MAK16, TARDBP, HPCAL1, MYG1, TMEM135, RPS27A, SNX7, DPYD, SH3BGRL, AKR1B1, PRKRA, PTPN2, MATR3, FYCO1, AQP3, ANXA4, PKLR, DTYMK, RPS3, TKT, GNE, PRKCSH, TXN2, ELOVL3, ZNF622, HMGB1, GSTO1, TOMM22, NHERF1, TALDO1, MGST1, GK, XPO5, CAPNS1, ACSBG2, CLPTM1, GSR, TMT1A, TSTD1, MRPL12, ACAA1, EIF4E3, GSS, COX6B1, ETHE1, UBQLN4, COBLL1, PFKL, SEC23B, NLRP12, ACOXL, COX7A2, FAH, CTSD, MLEC, ATP6V1A
Column: pone.0211128.s011.xlsx-Table_S9-IPA_ID
Caption: where 1 unit is equal to a variance of 1 from the mean. See **S9 Table**  Liver proteins significantly altered compared to EQ0 (p<0.05; 1wANOVA and p<0.05 post-hoc; Qlucore; including entries of mammalian orthologs).(XLSX)  Click here for additional data file

Paper: PMC6347454
